Gene lists read by software from the paper's tables and supplementary files (Rummagene). Names were converted to human gene symbols, whatever the organism studied; row order is not kept.

Genes (1035): SIN3A, IGF2BP2, SDHD, RGPD3, WDR45, PRKD1, CYP2C8, ACKR3, MYD88, POU2AF1, ALK, FOXO1, FOXA2, RUNX1, PRR14, NR4A3, MTCP1, BORCS8-MEF2B, EZH2, MITF, ZBTB20, LCP1, RPTOR, EIF4E, ZXDB, SP140, ABCB1, PRCC, DICER1, TNFRSF14, SGK1, ATM, GTF2I, PAK6, PRRX1, CHIC2, HEY1, STAT5A, CHD2, FANCC, SOHLH2, TET1, DDX3X, AURKA, CENPA, ERCC5, EBF1, RAD21, NIN, TRA, POLG, USP9X, TEC, IKZF1, TCEA1, CEP89, SUZ12, AFF3, SHOC2, PLK2, MLH1, MAP3K13, EFTUD2, ASXL1, MPL, MSI2, MUC1, LYN, STK11, ACVR1, ARHGAP26, CDKN2A, CNOT9, CCNE1, ARID2, MYH9, SPECC1, PIK3CG, ZBTB7B, ROS1, CDC42, KAT6A, DNAJB1, ITGAV, BCL2L12, HOXA11, ERCC2, MAPK3, PAK1, ZNF331, SMC1A, FGFR2, PMAIP1, FAM186A, TAL2, DCAF12L2, BCL11B, CHST11, WIF1, MEN1, FAM131B, BAP1, RBM15, RELA, SEPTIN5, GLI1, CREB3L1, NUP214, LYL1, ARHGAP5, IKBKB, ABL2, PTPRD, PAFAH1B2, SFMBT2, EPS15, EED, MACC1, AFF4, H3C7, PIK3R3, NUMA1, CCNB1IP1, LY75-CD302, TAP1, LATS1, H3-5, N4BP2, KAT7, KNSTRN, KDM6A, PNRC1, PIK3CA, CDKN2C, FAM135B, FAT3, ZFP36L1, GOLGA5, PHOX2B, ZNF429, XRCC2, RAD51B, AKAP9, ARID1A, CNOT3, PDGFB, BCL2, HOXB13, ZNF148, NKTR, BMPR2, ID3, HNRNPA2B1, BCL9L, CDK12, YES1, TCF12, FAM47C, ELF3, NT5C2, DIS3, SESN2, NCOA1, LZTR1, BRD4, PDGFRA, IGF1, POU2F2, RHPN2, PRPF40B, CASP3, LMO2, LARP4B, YAP1, ROBO2, MRE11, TRIM24, CDK8, WDCP, NSD3, INPP4A, RARA, BCL7A, NRG1, TAF15, VTI1A, ETV4, PPT2, SRC, KNL1, BLM, PDCD1LG2, NUP98, PRDM2, WHR1, RALGDS, CHEK2, RAC2, AXIN2, RRAGC, PDPR, SMARCA1, PRDM1, RNF213, TFRC, BTG1, RHOA, RPN1, TCF3, IFNGR1, ERRFI1, CNBD1, ELK4, TPM4, FOXP1, TOP2A, WT1, FLT3, STRN, MECOM, TP53BP1, LMNA, THRAP3, ASPSCR1, ETV5, IL2, TEK, MET, H3C13, FGFR3, SDHA, LIFR, ETV1, TMEM127, FAT1, CRTC3, CCND3, CASZ1, IRF4, IGH, UBE2A, SH2B3, NBN, BCL6, SETBP1, HMGA1, IGK, SESN3, TPM3, MST1R, SNX29, BRD3, SF3B1, MSH2, ALDH2, PTPN6, AMER1, RBFOX2, DCSTAMP, WRN, FBXW7, XPO1, PIK3C3, STAT6, POLE, PRKN, ZNF479, SRSF3, RPS3A, EIF1AX, SS18, FYN, KLF5, ZNF721, CUX1, FOXO3, FANCG, RNF6, PAK2, HLA-A, FANCF, TGFBR1, NACA, TOP1, PCDH17, TBL1XR1, DDR2, EPHA7, USP44, TENT5C, PDE4DIP, INHBA, PRKD2, SS18L1, TRAF3, RECQL, MRTFA, SH2D1A, NFIB, KEAP1, LMO1, SPOP, TERT, KMT2B, CBL, ZNF208, GPS2, JUN, NCKIPSD, ISX, ETNK1, PDPK1, FGF19, MLLT10, BMP5, TRD, ERBB3, COL1A1, SLX4, ANKRD11, TP63, FLNA, MGMT, TFE3, PRSS1, H2BC5, PWWP2A, ZMYM3, FAS, CD209, MEF2B, WNK2, KLHL6, LCK, RNF43, SMARCD1, ESRRA, TSHR, CASP8, ARNT, BRAF, MALT1, PIK3C2G, SESN1, PARP1, SMARCE1, BCL10, STK40, GATA2, ATF7IP, FKBP9, H3C15, WNK4, KDR, RPS6KA4, BCR, CLP1, BCOR, TFEB, ATR, TPR, TNFRSF17, EZR, CRLF2, DUSP16, PAX5, MYC, FAM174B, SETDB1, NT5C3A, RAB35, NTRK3, BBC3, KDM5C, TAP2, BUB1B, ERCC4, IFNAR1, ELOC, POLQ, IDH2, S100A7, SUSD2, MLLT1, BABAM1, ZNF780A, XPA, RRAS2, PICALM, ARAF, DAZAP1, MYH11, ABL1, LDB1, NOTCH1, ETV6, FSTL3, FBLN2, NTRK2, CREBBP, JAZF1, PTPN11, CDC73, GNAQ, MLLT11, FGF4, FEV, NRP1, ABI1, AJUBA, RFWD3, MYOD1, SOX9, TP53, RHOH, NEFH, ARHGEF10, MUTYH, ERCC3, IRS2, EPHA2, PAX3, MAPK1, PTEN, OLIG2, TBX3, ITK, PPFIBP1, SUFU, MNX1, INPPL1, CXCR4, ZNF165, NTHL1, DCTN1, ZFHX3, SHQ1, ELF4, PHF6, TGFBR2, SSX2, NIPBL, HIF1A, TRIM49C, NOTCH4, KIAA1549, DNMT1, CEBPA, CDH17, CRKL, RAD51D, QKI, RICTOR, FGFR1, FAT4, PGR, FLI1, BARD1, TRIM27, MSN, DUSP4, FGF3, INSR, WAS, ADGRB1, MCL1, EIF3E, CSDE1, CDKN1B, RPL10, JAK3, COX6C, NFE2L2, ZNF626, POT1, ZNF814, MAML2, PTPRS, RAD51C, H3-3A, ARID5B, PALB2, PTCH1, FLCN, CD58, FLT1, NAB2, ESR1, H3C12, PTK6, RGS7, PTMA, UBE2D2, KEL, PIK3R1, RSPO2, NCOA2, SPRED1, APOBEC3B, MAP3K14, BCL2L11, PLCB4, PBRM1, CBFA2T3, DDX6, PTP4A1, KLF6, CD79B, JAK2, H3-3B, PTPRT, BMPR1A, CCR7, ACSL6, MTOR, GOPC, ANK1, ACVR2A, LRP1B, UBR5, VTCN1, LHFPL6, CUL3, MAFB, EZH1, RANBP2, PPM1D, SOS1, FOXA1, PRKCD, CHCHD7, CCNQ, CBFB, SSX4, ZNRF3, EPAS1, A1CF, AURKB, CPEB3, GPC5, EGR2, H3C10, CTNND1, IRS4, REL, EP300, TCL1A, PER1, RMI2, MST1, NKX3-1, KMT2C, TSC1, PPP3CA, PATZ1, CBLC, DCC, NUTM2D, STAG1, PPP4R2, HOXA13, FES, SMYD3, CSF1R, GMPS, SH3GL1, BRCA2, TCIRG1, ING1, BCL2L1, NFKBIE, TFG, FUS, NRK, NBEA, RBM38, ACSL3, STIL, TSC2, BAZ1A, AXIN1, CSMD3, IKZF3, SIX1, HERC2, RPL5, NPRL2, ABRAXAS1, RHEB, JAK1, NFKBIA, EPHA3, DEK, HMGA2, OMD, BIRC3, FBN2, MED12, ATF1, AXL, PCBP1, EXT2, CDK6, PLAG1, PAX8, HOXA9, VAV1, AGO2, TAL1, KMT5A, HOXD11, ARHGAP35, BCORL1, ASXL2, TMPRSS2, GAS7, PCMTD1, NTRK1, BTK, KTN1, NCOA4, TFAP4, TLX1, HIP1, KDSR, GNAI2, SMAD2, COL3A1, POU5F1, H3C1, PMS2, BRD7, DTX1, MDM4, ARHGEF12, IKBKE, AKT1, PBX1, FNBP1, DDX10, ZMYM2, CEP43, LPP, HOXD13, PLCG2, ZEB1, MAP3K1, ENPEP, PCM1, DDIT3, HNF1A, RAD50, MAF, RBM39, MAP2K2, SFPQ, NEGR1, NRAS, ECT2L, PPARG, FGFR4, P2RY8, NUP93, MSI1, DGCR8, TLL1, DHX9, LATS2, PTPRC, HTRA2, SET, PRKAR1A, RASA1, SMAD4, CDKN1A, PTPRK, NPM1, AFF1, CALR, HLA-B, FH, NONO, CBLB, ZBTB16, ATG7, RUNX1T1, RRAS, CCND2, PIK3CD, BCL9, CSF3R, DCUN1D1, PML, ZNF680, PPP2R1A, FBXO11, FN1, SLC34A2, GNA11, PSIP1, KIFC1, FANCD2, MCM3AP, SMO, CACNA1D, KDM3B, GPC3, IL10, EPHA5, CYLD, RTEL1, PLCG1, DNMT3A, RAP1GDS1, MSH3, ZNF93, CNTRL, RBFOX1, HLF, IRAK1, CARD11, ERBB2, SBDS, TRIP11, KLHL36, MAP2K4, RAD52, FLT4, SATB1, EPCAM, SETD1B, CIITA, NXF1, PRF1, SRSF2, KLF4, TNC, BRIP1, CIC, NF2, KLK2, GREM1, PIERCE2, MUC4, H1-2, VEGFA, FCRL4, TRB, DNMT3B, SDHC, IGF2, MAPKAP1, MDM2, ZFX, CD276, CHEK1, DAXX, BRCA1, SOCS1, U2AF1, PTPRB, MYCN, CD79A, RPS6KA3, NSD2, FGD5, LRIG3, CR1, TGIF1, DOT1L, RASA2, MYO5A, POLD1, TLX3, DNM2, SOX2, H3C2, TRIM33, PAX7, TRRAP, RET, ELL, UGT2B17, ERF, CDKN2B, MAP2K7, MLLT3, SOX17, USP8, APC, TCF7L2, LEPROTL1, TRAF7, IRF1, MGA, ELN, MAP2, KRAS, KIT, MARK2, COL2A1, RPL22, NOTCH2, CD274, GSK3B, CTNND2, PIK3CB, ATIC, SHTN1, TFPT, DDX5, CCDC6, FOXD4L1, SDHAF2, VHL, AKT3, CANT1, CDH11, FANCA, RAC1, BCL11A, MLF1, SFRP4, CCNC, KCNJ5, STAT3, PDCD1, EWSR1, RB1, EXT1, PARP4, RAD54L, LEF1, ICOSLG, PTPN14, SMAD3, ALB, KMT2A, SMARCB1, STAT5B, H3C4, NFATC2, SPEN, NUTM2B, SEPTIN9, SRGAP3, FOXL2, RAD17, H3C11, EGFR, GPHN, ZCCHC8, AFDN, PTPN13, BCLAF1, MYCL, EML4, FBLN1, H3C6, LTB, RIT1, IGF1R, FCGR2B, HSP90AB1, SDC4, BAX, H3-4, CDH10, PPP6C, PIM1, STAG2, INO80, IL7R, GRIN2A, RYBP, SIX2, HSPG2, NCOR2, CTCF, PRKCI, PRDM16, PEG3, DROSHA, CAMTA1, MDC1, H4C9, RAF1, E2F3, PREX2, RGL3, NDRG1, RECQL4, SDHB, ERC1, TCF4, WWTR1, SEPTIN6, CTLA4, TET2, SIRPA, ATP1A1, HOXC13, CNBP, RIPK1, LSM14A, RSPH10B2, KMT2D, HOOK3, HSP90AA1, MN1, NF1, NFKB2, NPEPPS, GATA1, BCL3, AKT2, SLC45A3, LOX, SSX1, FHIT, U2AF2, SMARCA4, H3C8, SND1, CTNNB1, KIF5B, UPF1, IRS1, LPAR4, HGF, CARM1, MB21D2, CRTC1, CTNNA2, CDK4, FOXR1, GATA3, IL6ST, INPP4B, CREB1, IL21R, MLLT6, FOXO4, MYB, SALL4, USP6, FEN1, RSPO3, EGFL7, ARID1B, EPHB1, XIAP, RPS6KB2, FAT2, HERPUD1, NKX2-1, KAT6B, CMTR2, CRNKL1, GNAS, CCR4, CYSLTR2, MAX, ERBB4, NUTM1, LASP1, MSH6, PDGFRB, SKI, CREB3L2, NCOA3, MAP2K1, CDH1, TNFAIP3, CDX2, CD74, NUF2, IGL, INHA, ATRX, NCOR1, CLTC, GNA13, SYK, ZRSR2, CD28, ZCRB1, ARHGEF10L, B2M, FUBP1, XPC, CNTNAP2, HOXC11, PMS1, KDM5A, GRM3, TRAF2, CARS1, H3C14, PIK3R2, NSD1, ALOX12B, EIF4A2, CLTCL1, CASP9, AR, SOX21, RXRA, CLIP1, ZNF384, NOTCH3, PRKACA, RAD51, SETD2, H3C3, MUC16, CCND1, ATP2B3, EHD2, RABEP1, BIRC6, PRKCB, DDB2, RBM10, YWHAE, ERG, FIP1L1, ZNF521, FANCE, IDH1, COP1, PABPC1, HRAS, CHD4, PRDM14
Column: 13059_2021_2291_MOESM3_ESM.csv--gene
Caption: not reported in the oncoKB [44], COSMIC [46], and intOGen [45] databases (Additional file **3**)  Additional file 3

Genes (70): APEX1, MAX, MPLKIP, USP1, CTNNB1, CDKN2A, ALKBH2, ARRDC1, MLX, MAPK1, YWHAG, CSNK1D, UBE2N, RIF1, SMARCC1, NABP2, RNMT, TAOK3, CUL1, NFE2L2, TYMS, BABAM2, PTPN11, XAB2, RPA1, TDG, NCOR2, YWHAB, JAK2, XRCC6, PER1, MRPL40, XPC, CCND2, RAF1, FAN1, CCNH, UNG, POLE4, RFC5, PNKP, MYC, PRPF19, STK4, PPP2R1A, TAOK1, EID3, GTF2H5, SMC6, KRAS, CDK6, RNF168, POLE3, MGMT, KDM5A, PCNA, YWHAE, MAP2K2, DDB1, UBE2B, RECQL, MXD1, GSK3B, CDKN1B, MORF4L1, FEN1, RHEB, POLK, POLQ, NBN
Column: 13059_2021_2291_MOESM5_ESM.xlsx-MEDALT-region
Caption: performed cohort-level LSA for gene set estimated from inferCNV on the MEDALTs and identified 7**5**  Additional file 5

Genes (191): RFC2, SMAD2, UBE2V2, REV1, FGFR3, XPC, CDKN2A, MMS19, CDKN1A, TCEA1, APLF, PRPF19, RAD52, MRPL40, CDC5L, MUS81, NBN, FZD7, RHEB, TGFBR2, DDB1, TOP3B, SHPRH, NF1, NHEJ1, PPP2R1A, RTEL1, ZSWIM7, FZD8, PIK3CA, KDM5A, DDB2, ERCC2, MBD4, PPP4R1, TP53, RAD1, FZD2, TTK, FZD9, REV3L, RAD54B, CTNNB1, SETMAR, SMARCC1, RECQL, UVSSA, RIF1, MLX, FANCG, PPP4R4, WIF1, IGF1R, ERCC1, BRCA1, APTX, CDC25A, YWHAG, RICTOR, CCND3, RFC4, STK3, PDGFRA, TREX1, MET, AKT1, RAD23B, FZD5, SMAD4, MLXIPL, ATR, NCOR2, EGFR, HUS1, RNF8, STK4, PARP3, FGFR2, POLM, POLI, POLL, JAG2, XRCC5, POLQ, LATS1, RNMT, POLE, KAT2B, JAK2, ERBB4, NSMCE2, POLD2, POLE2, NFE2L2, SFRP4, ACVR2A, RECQL4, FAT3, MAPK1, ASCC3, MLH1, PAXIP1, CDC25B, POLD3, ALKBH3, FANCD2, NCOR1, EID3, FZD1, ATRIP, POLH, CUL3, CDKN2B, DNTT, TYMS, NSMCE4A, OGG1, RNF168, CNTN6, MPLKIP, GSK3B, TOPBP1, FANCL, TOP3A, SAV1, RAD18, GTF2H5, UBE2N, MOB1A, TAOK1, GTF2H3, RAD51, MYC, DNER, MAP2K1, PMS2, SPO11, HES1, XRCC1, HLTF, INPP4B, MLXIP, SMAD3, RAD51B, POLE4, FZD4, SFRP1, PER1, SWI5, RET, KAT5, PRKDC, XRCC3, HRAS, PMS1, RECQL5, FANCA, LRP6, YWHAB, PARPBP, MXD1, KIT, CUL1, XRCC2, RAF1, IDH1, PCNA, BRAF, RAC1, RBBP8, FEN1, MSH6, RNF4, RB1, FGFR1, KRAS, CCND2, BARD1, CDKN1B, MSH2, MGMT, WDR48, SFRP5, ABL1, RPA3, TDG, CDK6, NUDT1, PIK3CB, FANCM, RNF169
Column: 13059_2021_2291_MOESM2_ESM.xlsx-MEDALT-region
Caption: was at least 13% higher than the results derived by the other methods (Fig. **2**)  Additional file 2

Genes (127): POLD4, HERC2, SMAD2, RNMT, PPP4R2, RECQL, RNF4, UNG, FZD1, DCLRE1C, MSH2, HMGB2, CDKN2B, RFC5, RECQL4, NF1, MOB1A, BRIP1, CDK6, FANCM, MMS19, POLE2, TP53, RPA3, APLF, MDM2, RAD54B, RAF1, LRP5, SFRP1, TGFBR2, AKT1, SMAD3, STK3, TREX1, PARP1, NF2, SMARCC1, CDC25A, BABAM1, POLE, MPLKIP, CCND1, SAV1, DCLRE1A, PRKDC, SFRP5, TYMS, XRCC3, ALKBH1, CCND3, ALKBH2, SPRTN, JAK2, TELO2, UBE2V2, ZNRF3, POLL, CDC5L, NBN, SMAD4, MXI1, RAD9B, REV1, KRAS, RRM2B, RB1, PIK3R2, ALKBH3, MLX, NSMCE2, PCNA, POLE4, EME2, POLD2, DCHS2, RAD1, GTF2H1, POLI, RICTOR, PTPN11, LRP6, NOTCH3, RAD23B, POLB, FGFR1, RAD51, POLM, NSMCE3, MYC, AXIN2, CDKN1B, FAN1, MSH6, BRCA2, JAG2, INPP4B, TDP1, KAT2B, RTEL1, NUDT1, SFRP4, FANCL, HUS1, PTEN, CDKN2A, SFRP2, FZD8, MAX, NUDT15, MNAT1, TCF7L2, TAOK3, MGMT, MAP2K1, RAD23A, RAD9A, MXD1, HMGB1, RFC3, CHEK2, PLRG1, POLH, FZD6, ATRIP, FBXW7, TCEA1
Column: 13059_2021_2291_MOESM2_ESM.xlsx-MP-region
Caption: was at least 13% higher than the results derived by the other methods (Fig. **2**)  Additional file 2

Genes (59): RAD17, GTF2H5, SPRTN, PSEN2, MNAT1, PIK3R1, RNMT, CDK7, FZD6, TCF7L2, MSH3, DCLRE1C, FAT3, CRB1, EXO1, SFRP1, JAK2, INPP4B, PTPN14, RASA1, UBE2T, HLTF, UBE2V2, AKT3, MYC, NOTCH1, CLK2, TSC1, PARP1, FBXW7, NTRK1, NEIL2, MET, RNF4, FZD10, MDM4, BRAF, XRCC4, MTOR, NSMCE2, RIT1, POLH, CCND3, RRM2B, WRN, ERCC8, STK3, RAD50, NBN, PRKDC, FAT1, INO80, DCHS2, CDK6, ERBB4, RAD54B, FZD8, GTF2H2, POLK
Column: 13059_2021_2291_MOESM2_ESM.xlsx-GISTIC-gene
Caption: was at least 13% higher than the results derived by the other methods (Fig. **2**)  Additional file 2

Genes (107): YWHAG, PRPF19, NOTCH4, FAAP100, RET, EP300, GEN1, MET, POLD4, LIG3, RECQL4, TAOK1, RPA1, MGMT, PPP4R1, RNMT, SMC6, PRKDC, NTHL1, NSMCE1, AXIN1, TCEA1, MAP2K2, POLD3, CCNE1, HES1, CREBBP, TGFBR2, GSK3B, OGG1, YAP1, ERBB2, GTF2H4, STK11, LIG4, BRCA1, FAAP24, YWHAE, MPG, NBN, POLE, ERCC5, KAT5, TSC2, CDC5L, RAD18, XRCC6, BABAM2, FZD4, FZD8, TYMS, RECQL, RDM1, LRP6, POLH, CDK6, FEN1, MNT, RBX1, RPTOR, EME2, TLE2, LRP5, ERCC6, CDKN1B, RMI2, PPP2R1A, FAT1, RAD9A, UBE2V2, KRAS, CCND1, REV1, DDB1, POLD1, CCND3, LATS1, ENDOV, CHAF1A, MDC1, KAT2B, SHPRH, SLX4, FAT3, TELO2, GTF2H5, MUS81, DCLRE1C, CUL4A, CDKN1A, HLTF, PALB2, EGFR, FZD10, RNF8, FZD2, POLQ, POLB, FANCE, PARG, RAD51D, CCND2, ATR, NUDT1, ERCC4, FANCD2, RNF169
Column: 13059_2021_2291_MOESM4_ESM.xlsx-MEDALT-HUGO_SYMBOL
Caption: 107 genes that were likely positively selected (PLSA p value < 0.001, Additional file **4**)  Additional file 4

Genes (353): BLM, RDM1, PDGFRA, LIG3, FGFR3, INO80, XRCC6, BABAM2, PIK3CB, RPA3, SETMAR, POLE, LATS2, TP53, CDKN1B, E2F3, ENDOV, MAPK1, NUDT18, FZD6, PIK3R1, POLL, MOB1B, NEIL3, MSH3, SFRP5, HMGB2, TDP1, MGA, CSNK1E, SOX4, MLXIPL, NFATC2IP, TEAD2, RB1, RMI1, FGFR4, PARP3, HFM1, FZD5, SMAD2, ZSWIM7, KEAP1, NTRK3, HELQ, RAD50, FAT4, RTEL1, RASA1, PMS2, ZNRF3, PIK3CA, XRCC4, REV1, MSH6, XRCC5, CHAF1A, CDC25A, POLD1, TOPBP1, FAT3, FAN1, FAAP24, FZD1, SWSAP1, RNF8, INPP4B, CUL1, CUL5, RAC1, CDKN2A, AEN, PARPBP, POLE2, PTPN11, MLX, XRCC3, RAD18, KAT2B, CDK4, RAD51, JAK2, CCNH, GTF2H2, DNTT, FANCI, FGFR2, ATM, MDM2, NCOR2, POLD2, NUDT15, MXD3, CSNK1D, MLH3, RBBP8, GTF2H4, E2F1, RICTOR, MORF4L1, SMUG1, CHEK2, DCHS2, NOTCH3, CHEK1, RAD23A, TDG, FANCM, ALKBH3, KDM5A, STK11, PARP2, MGMT, LATS1, HUS1, PPP4C, POLD3, CDK6, ERCC3, DCLRE1A, KRAS, TAOK2, MAML3, APC, RAD54B, CDK2, SFRP2, ATR, ALKBH2, POLK, MET, SMAD4, XRCC1, POLB, TLE4, TLE2, RAD9B, TLE3, APLF, SFRP4, CREBBP, STK4, DDB2, GTF2H5, AKT2, STK3, RAD52, XPC, TLE1, BARD1, HES1, FANCC, MLXIP, ROS1, SOS1, ERBB2, TOP3A, ALKBH1, CTNNB1, BRCA2, LIG4, BRAF, RHEB, RPA1, POLE4, SAV1, NSMCE3, PAXIP1, TOP3B, DMC1, UVSSA, FAAP100, APEX1, RECQL4, RECQL5, POLH, NSMCE1, XPA, RNF169, RBX1, GTF2H3, POLM, MNT, MDC1, MYC, MBD4, CDC25B, PPP4R2, NSMCE4A, POLN, NABP2, MAP2K1, ABRAXAS1, FANCL, NCOR1, FLT3, RRM2B, LRP6, SLX1A, IDH1, OGG1, RPTOR, RNMT, UBE2V2, IGF1R, HERC2, TP53BP1, POLI, POLG, MSH2, MPLKIP, CBL, PCNA, FZD2, JAG2, RET, LIG1, NUDT1, YWHAB, TTK, POLD4, PALB2, SMARCC1, MLH1, NEIL1, FBXW7, ATRIP, RFC4, FZD8, EME1, MXI1, XAB2, EGFR, RNF4, UIMC1, MAP2K2, NOTCH4, DNA2, HMGB1, FANCD2, EP300, CCND2, BRIP1, RNF168, DUT, ASCC3, FZD3, XRCC2, SMARCA4, GSK3B, RIF1, TCF7L2, PMS1, UNG, MMS19, WDR48, HRAS, MXD1, KAT5, ACVR1B, CDC5L, SMAD3, FZD9, PLRG1, TDP2, UBE2N, RFC2, NF1, MOB1A, RFC3, FANCG, RAD51B, RAF1, SHPRH, GTF2H1, PRKDC, TGFBR1, AKT1, PPP4R1, ALK, NSMCE2, REV3L, RNF43, ERCC8, MXD4, SMARCAD1, TGFBR2, KIT, SFRP1, CUL4A, PARP4, RAD51D, CNTN6, BRCA1, RRM1, NTRK2, ERCC2, TAOK1, ERBB4, TAOK3, MRPL40, BABAM1, TCF7L1, TCEA1, WIF1, FAT1, ERCC1, SMC5, HLTF, RAD51C, POLQ, RAD9A, YAP1, FANCE, DCLRE1C, MUS81, PNKP, FZD4, NBN, WWC1, YWHAG, CCNE1, TREX1, PER1, LRP5, CDKN1A, CDK7, PPP4R4, NFE2L2, FGFR1, EID3, SPO11, FANCA, RFC5, CCND1, SLX1B, YWHAE, FZD10, PIK3R2, TYMS, APTX, NF2, ACVR2A, CDKN2B, CCND3, ERCC5, AXIN2, FANCF, ERBB3, RAD1, PPP2R1A, H2AX, RAD17
Column: 13059_2021_2291_MOESM4_ESM.xlsx-MP-Gene
Caption: 107 genes that were likely positively selected (PLSA p value < 0.001, Additional file **4**)  Additional file 4

Paper: PMC7901082
